Paper: PMC3766389
Source: Rummagene, which extracts columns of genes from supplementary tables. Genes are given as human symbols even where the study used another organism, and not in the table's order.

Column: v1.xml-Table_2-Unnamed_1
Genes (14): STAT1, EGR1, MMP7, FOS, DUSP6, LTA, TP53, COL1A1, FN1, HBEGF, BCL2, FASLG, CCND1, PRKCA
